Gene lists read by software from the paper's tables and supplementary files (Rummagene). Names were converted to human gene symbols, whatever the organism studied; row order is not kept.

Genes (12): CD14, CD27, CHI3L1, CR2, CXCL13, IL10, IL17F, LIF, SERPINA3, TNFRSF17, TNFSF10, TNFSF13B
Column: fnins-15-649876.nxml--Biomarkers
Caption: (ECL) ELISAs using the Meso Scale Discovery detection system (MSD; Rockville, MD, United States) (**Table 2**)  List of kits and antibodies used for biomarker analyses using either Simoa (Quanterix) or spectrophotometric or homebrew MSD-ECL ELISAs; working concentrations or dilutions of coating and detection antibodies for homebrew assays and lower limit of detection (LLoD) of all assays is provided here. IL-12p40 in training (∗) and validation (#) cohort was analyzed using Simoa and MSD-ECL ELISA, respectivelyTNFαIL-1βTNFβLIFTRAILGM-CSFIL-10TGFβIL-17FIL-12p40*IL-12p40#sNfLcNfLSERPINA3CXCL13CD27CD14BAFFCD21BCMACHI3L1

Paper: PMC8042223
